Paper: PMC13668625
Gene lists read by software from the paper's tables and supplementary files (Rummagene). Names were converted to human gene symbols, whatever the organism studied; row order is not kept.

Column: jci-136-201975-s152.pdf-0-Gene
Genes (49): ARHGEF10 MCF2L CIT ARHGDIG VAV1 PKN2 ARHGEF17 RHOB ECT2 ARHGEF2 VAV2 ARHGEF12 RASGRF2 GDI1 AKAP13 RHOA DIAPH2 MCF2 PKN1 FMNL1 ARHGEF5 ARHGEF11 RAC1 DIAPH3 PLEKHG6 ROCK2 ARHGEF3 ARHGEF1 ARHGEF15 PREX2 ARHGEF19 DIAPH1 CDC42 ARHGEF28 RHPN1 PLEKHG5 ARHGEF4 PKN3 KTN1 RHPN2 NET1 ARHGEF25 RTKN GDI2 RTKN2 NGEF ROCK1 VAV3 RHOC

Column: jci-136-201975-s152.pdf-0-Unnamed_0
Genes (37): ARHGAP11B ARHGAP35 MYH9 ARHGAP20 MYO9B TAGAP ARHGAP1 MYL9 ARHGAP11A ARHGAP10 ARHGAP31 ARHGAP23 MYLK MYH10 ARHGAP8 MYL6B STARD13 ARHGAP26 ARHGAP6 ARHGAP19 ARHGAP40 PPP1R12A STARD8 ARHGAP28 ARHGAP29 GMIP MYH14 ARHGAP22 DLC1 MYO9A ARAP2 ARHGAP21 ARHGAP30 ARHGAP5 MYL12A MYL12B MYL6

Column: jci-136-201975-s154.xlsx-SFigure_17B-Unnamed_3; jci-136-201975-s154.xlsx-SFigure_17B-Unnamed_4
Genes (820): INHBA APOC1 APAF1 LAMC2 RND1 PLS3 NEIL2 ADCY5 NDC80 PKN1 LPIN2 BMP4 SOCS1 GRK1 ADD2 PLPP5 CREB3L2 SLPI HIC1 TPX2 IL1A EXO1 ITGB5 CMC2 CALD1 ATF3 PDRG1 AKAP12 SRSF7 MSN CKAP2L FAS CSF2RB BAG5 PLA2G4D XCR1 TGFA YWHAQ SSBP2 PROCR ESR1 ITGB8 FZD2 ERCC5 LIFR TOPBP1 MME IL1R1 EDN1 ANPEP POSTN TEAD4 LPAR3 TMOD2 SMURF1 RRAS2 ETV5 DEPDC1 SCIN NRP2 PORCN KCNQ1 ORAI3 COBL HFE PHLPP1 HEY1 CDKN1A SPC25 KIF20B DNMT3A CTBP2 UBE2S ATP2B1 ACTA1 PDE4D FBXO5 CTSL NGF PRC1 CENPN POLE CCL2 CDKN2B MIS12 VCL RBBP8 HASPIN HSPA1A UBE2C EREG ACTR3B NAV1 ANLN BRCA2 CCNE1 TEK HNRNPD HACD1 UNG EZH2 NME6 LGALS3 NUDT12 CEP152 ARHGAP24 LIN54 UBE2T IL36R POLE4 DPP4 GNAQ CAPN2 CCNB2 CREB3L4 MYH10 CIT RACGAP1 TSPAN8 CD83 SUMO2 DYNC1H1 INHBB FZD10 LRR1 PXN SSH3 MGST1 PNPLA3 KNL1 CXCL2 PRKG2 RET PTK6 SEMA4D KCNMB4 MYOG FGFR1 CDKN3 DBN1 S1PR3 TUBA8 MAP3K1 AHCYL2 OIP5 MLH1 IRF5 ERCC1 SRPK2 FZD6 MDC1 ASAP3 MPP1 ORC1 MEP1A IL1R2 PDGFC RAD9A BARD1 GAB1 IL6R BUB1B COL6A5 CCR1 PMAIP1 RXRA BMP6 BIRC5 CSF2 POLD3 AGPAT4 FYN VGLL4 PPARG CBX5 SRSF2 JARID2 GABBR1 BCAR3 GRK5 UNC5B AURKA ADRB1 TNS2 NTN4 KCNJ6 NT5C2 DTYMK RFC2 SACK1D CKS2 CMA1 CD274 SFRP1 ROBO3 CALM1 IL33R SMC4 ALOX12 SKAP1 GPT KMT2A TES XRN1 CDCA5 DNA2 MUC16 PALB2 FOS BBC3 NOTCH1 MAP3K5 MCM2 NNT PRKAR1B FGF2 KNTC1 ESRRA PSRC1 GEMIN6 FAAH BUB1 DFFB MECOM PRKAA2 KIF4A APCS ILK HELLS THRA PTPN13 GEN1 JAK3 CLCF1 RTEL1 GNB5 CDS1 ADRB3 GNAO1 TTK GMPR OXSM PLA2G4A RFC5 FLNB PHLDA1 MYL7 ASF1B COL2A1 HSPA1B PPBP PLAUR ANK1 DLGAP5 KIF11 NGEF ACE2 TCF7 RUVBL2 SERPINB2 KRAS ERCC6L DAB2IP GINS1 ATP1B1 KIF21A CCNE2 RUNX1 FLNC WEE1 CENPI NOD2 COL11A2 ACP5 HUS1 CHD4 FST SORBS1 LIMS2 PROS1 NBL1 SRC VAV3 SGK1 TUBA1B MYBL2 NMNAT2 DNMT3L CDC14A GYPC SMC2 TRDMT1 EPCAM HPGDS CALML3 PDGFB GBE1 CXCL3 PMF1 PRKAG3 ACTB IGF2BP1 PRIM1 ECT2 FLT1 HBEGF PTGS2 CD24 ATAD5 MTBP ARHGEF1 NTF4 CENPU BCL2 LAMB1 OTUD1 PHLDA2 THBS1 CSF3 ATP2B3 SORBS3 NCAPH SRSF1 MYL9 FN1 CD44 DET1 ZYX PHC2 TNNI3 IL11 POLD2 NCK1 ESPL1 PSIP1 RUNX2 UCP2 PLK4 SKA3 FOXM1 MAF ANGPT4 SMAD6 IL18RAP EFNA1 PLA2G7 RPA2 LPIN1 BST1 FANCM CALM2 PKD2 FGF22 MAD2L1 NOTCH3 KDR RRM1 PRDM16 SLC67A1 VPS72 MCM3 SPTB DUSP1 NR1H3 MCM4 SPON1 MAP2K3 PLTP MTM1 NEDD4L PPIF PTK2B RAD18 LRRK2 NEK2 PDE5A PMP22 MCM8 RGS17 SORT1 ICOSLG MAFB PAK2 HSP90AA1 CDT1 PCDH19 SORL1 SKA2 CDK2 PPA1 CXCR2 IRS2 BICD2 RAD51AP1 RHPN2 LY96 IGFBP7 CDC45 ORC6 PLCD1 SCNN1G CHEK1 RGS16 TRIP13 RGS2 NT5E VEZT GDF15 F2RL1 CDCA8 COL4A2 PRCP CTSZ RFC4 CDKN1C ROBO2 ASAP1 PAX8 BOC SNRPD1 RIGI MUTYH ISL1 PCNA PRKD3 MAPRE3 GMNN FBLIM1 SLC25A4 ARHGEF25 SRF CSNK1E SLIT3 CAMK2B ITPR1 ATG14 STIM1 ACTN2 SENP7 GPNMB NKAIN1 CPAP WNT16 RAD51B WDHD1 ARRB1 CHL1 NASP FGFR3 UHRF1 RBL1 MMP24 LHPP CENPQ NEIL1 GJB6 MCM5 FOSL1 CENPS ENPP1 MUS81 GJA3 IFIT2 FGF3 PTGES TUBB3 MET LIN9 HNF4A PPARGC1A CDK5RAP2 CLDN7 ASCL2 NUF2 CENPK KCNJ2 CCR4 DCTN6 RPS6KB2 CXCL5 CD80 PLCG2 LMOD1 EGR2 OCLN KIF20A IL18R1 ITGA2 TIGIT LGALS9 CDC25C GJB1 AIM2 SEMA3E WWTR1 BRCA1 PRKCB GPT2 WNT3A RGS10 PLA2G4F HPX CEP192 CCT7 TNXB SIAH2 SLBP RMI2 ZWILCH TUBB2B DIAPH3 CABLES1 ACVRL1 SCARB2 AKAP6 MBP NME4 LIPG TRPV6 NID1 CNTN1 TOMM40 CEP135 DCAF4 APOE MGLL SLF1 NFASC F3 TUBB4A PIK3C2G FRAS1 DOK2 PLEKHA2 ACTA2 SIRPA LAMC1 NCAPG DONSON RHOB BMP8B CASP1 TUBB6 CAMSAP3 SLC8A2 CENPE STAMBPL1 SGO1 ELN FLNA GDNF OPLAH NOD1 MELK CCND1 SCN1B KIFC3 PPP3CC IGF1R ASAP2 CDC7 DTL CREB5 RFC3 CFLAR MIS18BP1 CTSF GAS1 BACE2 CCDC6 GRK6 CDCA2 PBK SH3KBP1 TIPIN AXL ACTN1 SPTBN4 KCNN4 CLDN4 TICRR MAD2L2 CAMK1G PPP2R3A RIF1 IL2RG PHACTR1 SARAF IRAG1 HAT1 INPP5D CGN CACNA1G BTC SYK TGFB1I1 MGST2 PDE4DIP MSLN ADCY6 TNNT2 TXNIP SNRNP35 PVR LSM3 FBLN1 SMAD3 WNT5B SOCS3 CARD14 KIF23 PDLIM1 GPN1 CKS1B PRKAR2B UCP3 ITGB6 PLK3 TIMP2 TPM1 MARK4 KLF3 TBC1D1 FKBP4 RUVBL1 NEDD9 GINS2 CDCA3 LDB1 NRP1 GRN DNMT1 MYH9 CXCL1 CDC20 EGLN3 MCM6 SNRPA1 CDH2 KCNH1 FERMT2 HAVCR2 NTF3 PLCB4 GJB2 EPHB6 PTGES2 SKP2 UBTF DLL1 MX2 HMGA2 CASP4 ITGB1 LAMB3 CHAF1A BLM PINK1 BAMBI VAV2 CBX8 CDK6 DDX11 THBS2 FAAP100 CD34 DCTPP1 PKMYT1 SPDL1 TSC22D3 TPM2 PLCD3 CLDN8 LASP1 PARVA POLD1 PSMC3IP NCAPG2 CLSPN NMNAT1 MSX2 AREG TJP2 ORC2 CEBPA ETS1 ITGAV LPP TUBA1A GRK3 PIP4K2A TNNI1 GADD45B IL18 FLOT2 CBX3 CCN2 RAPGEF3 TGFBI ACTG1 ROCK2 BRIP1 NRARP TNF TLN1 VCAM1 CDC25A YWHAH SEMA3C LIPE SCN8A ELOVL6 LAMA3 TNC CREB3L1 GJC1 EPAS1 ADORA2B CBX6 PIK3R3 CALM3 CHTF18 RASSF8 CDC6 SEMA7A USP1 ITGA3 RORA H1-4 ASPM ADCY1 RTKN CENPH DNMT3B CEP55 ABRAXAS1 RPA1 CYP2U1 GADD45G PTCH1 BCOR PRKCG GEMIN7 MMP2 KCNK5 WNT2 PYGL CHAF1B HELQ RAD51 MYD88 PDE6B ENAH TK1 P2RY2 VEGFD PAXIP1 PTPN6 UACA PIF1 DLX5 REV1 LIG1 MCAM CTSC ATAD2 ESRP1 WHRN ANP32E DMD TEAD1 SERPINE1 EME1 ZUP1 FEN1 SPC24 TINF2 TRIM16 LPCAT1 WNT7A INCENP TACC3 PTGS1 HNRNPA3 RIPK3 GSN NSL1 PCGF5 PDGFRA NUDT16 ATP6V0A4 MCM10 MMP9 NUDC KMT2D ATP12A LRP8 TFAM TTL EFNA3 CD28 RGS12 SLC6A3 TIMELESS GGCT CYBRD1 SLIT1 SHCBP1 E2F8 TIMM50 ADGRV1 LAMC3 TNFAIP3 STIL H1-0 POLA1 GFRA2 E2F7 XRCC2 DSCC1
